Paper: PMC10583467
Gene lists read by software from the paper's tables and supplementary files (Rummagene). Names were converted to human gene symbols, whatever the organism studied; row order is not kept.

Column: 12864_2023_Article_9705.nxml--Gene_Name
Caption: All the proteins of the proteomics (5,057) and phosphoproteomics (**1**)  Five correlated proteins were differentially expressed only at the protein levelZC3HC1DPY19L1MFSD6PCSK1NGPRIN2
Genes (5): DPY19L1, GPRIN2, MFSD6, PCSK1N, ZC3HC1

Column: 12864_2023_9705_MOESM3_ESM.xlsx-sheet1-Unnamed_4
Caption: identified from 3,110 unique phosphopeptides mapping to 1574 proteins of the caprine hypothalamus (Table **S3**)  Supplementary Material 3
Genes (1541): AAGAB, AAK1, AARS1, ABCA2, ABCB6, ABCB8, ABCF1, ABHD16A, ABI1, ABI2, ABLIM1, ABLIM2, ABLIM3, ABR, ABTB2, ACAA1, ACACA, ACIN1, ACLY, ACOX3, ACSS2, ACTB, ADAM22, ADAR, ADCY6, ADCY9, ADD1, ADD2, ADD3, ADGRB1, ADGRL1, ADSL, AEBP1, AFAP1, AFDN, AFF4, AGAP1, AGAP2, AGFG1, AHI1, AHNAK, AHNAK2, AHSG, AIDA, AJM1, AK2, AK5, AKAP1, AKAP12, AKAP6, AKAP8L, AKT1, AKT2, ALDH5A1, ALDOA, ALDOC, ALPL, ALS2, AMER2, AMPD2, AMPH, AMZ2, ANAPC2, ANK1, ANK2, ANK3, ANKFY1, ANKIB1, ANKRD27, ANKRD34A, ANKRD35, ANKS1A, ANLN, ANO8, ANP32A, ANP32B, ANTXR1, AP1B1, AP3B2, AP3D1, APBA1, APBA2, APC, APC2, API5, AQP4, ARAF, ARAP1, ARAP3, ARFGAP1, ARFGEF1, ARFGEF2, ARFGEF3, ARGLU1, ARHGAP1, ARHGAP12, ARHGAP17, ARHGAP21, ARHGAP22, ARHGAP23, ARHGAP25, ARHGAP27, ARHGAP32, ARHGAP33, ARHGAP35, ARHGAP36, ARHGAP39, ARHGAP44, ARHGAP45, ARHGAP5, ARHGEF11, ARHGEF12, ARHGEF2, ARHGEF6, ARHGEF7, ARID1B, ARK2N, ARL2, ARL3, ARMC10, ARVCF, ASAP2, ASL, ASPH, ASPSCR1, ASTN1, ATAT1, ATG16L1, ATG16L2, ATG2B, ATG9A, ATL1, ATL2, ATN1, ATP13A1, ATP1A1, ATP1A2, ATP1A3, ATP2A2, ATP2B2, ATP2B3, ATP2C1, ATP6V1A, ATP6V1H, ATP8A1, ATRX, ATXN1L, ATXN2, ATXN2L, BABAM1, BAG6, BAIAP2, BAIAP3, BASP1, BAZ1A, BAZ2A, BCAN, BCKDHA, BCKDK, BCLAF1, BCR, BIN1, BIRC2, BLOC1S3, BLTP1, BMP2K, BOD1L1, BORCS6, BRAF, BRAP, BRSK1, BRSK2, BSDC1, BSN, BTBD8, C2CD2, C2CD2L, C2CD4C, C2CD5, C5AR1, C9orf78, CAAP1, CACHD1, CACNA1B, CACNA1E, CACNA1G, CACNB1, CACNB3, CACNG4, CACNG8, CAD, CADM1, CADM3, CADM4, CADPS, CADPS2, CALM2, CAMK1, CAMK2A, CAMK2B, CAMK2D, CAMK2G, CAMKK1, CAMKV, CAMSAP1, CAMSAP2, CAMSAP3, CAND2, CANX, CAP2, CAPN5, CARHSP1, CARMIL1, CARMIL2, CARS1, CASC3, CASK, CASKIN1, CASKIN2, CAVIN1, CBARP, CBX3, CBX4, CBX8, CC2D1A, CC2D1B, CCAR2, CCDC120, CCDC136, CCDC177, CCDC28A, CCDC6, CCDC8, CCDC85A, CCDC88A, CCDC92, CCNL1, CCNT2, CCNY, CCSAP, CD2BP2, CDC42BPB, CDC42EP1, CDC42EP4, CDH10, CDH22, CDH8, CDK12, CDK14, CDK18, CDK7, CDKN1B, CDS2, CELF6, CENPV, CEP170, CEP170B, CEP41, CEP43, CETN2, CFL1, CHAMP1, CHCHD3, CHD6, CHGA, CHGB, CHML, CHMP7, CHORDC1, CHRM1, CKMT1A, CLASP1, CLASP2, CLASRP, CLCN6, CLDN11, CLDN5, CLGN, CLIP2, CLMB, CLMN, CLNS1A, CLTA, CLTB, CLTC, CMTM4, CMTR1, CNKSR2, CNNM1, CNOT12, CNOT3, CNOT4, CNP, CNR1, CNTNAP1, COBLL1, COPA, CORO2B, CP, CPEB2, CPEB4, CPLX2, CPNE5, CPNE6, CPNE7, CPSF6, CRACD, CRACDL, CRK, CRKL, CRMP1, CROCC, CRYZ, CSDE1, CSNK2B, CSRP1, CSTF3, CTNNA1, CTNNB1, CTNND1, CTNND2, CTPS1, CTPS2, CTR9, CTTN, CUEDC1, CUL9, CUX1, CWC22, CYB561, CYFIP1, DAAM2, DAB1, DACT3, DAPK1, DBN1, DCK, DCLK1, DCLK2, DCP1B, DCPS, DDN, DDX17, DDX23, DDX42, DDX46, DENND1A, DENND4B, DENND4C, DENND5B, DENR, DEPDC5, DFFA, DGKB, DGKD, DHDH, DIRAS2, DLG1, DLG2, DLG5, DLGAP1, DLGAP2, DLGAP3, DLGAP4, DMTN, DMWD, DMXL1, DMXL2, DNAJC1, DNAJC12, DNAJC5, DNAJC6, DNER, DNM1, DNM1L, DNM3, DNPH1, DOCK10, DOCK4, DOCK6, DOCK7, DOCK9, DOT1L, DPP3, DPP8, DPY19L1, DPYSL2, DPYSL3, DPYSL5, DRD5, DST, DTD1, DTNA, DTNB, DVL3, DYNC1H1, DYNC1I2, DYNC1LI1, DYNC1LI2, DYRK1A, DYRK2, EEF1D, EEF2, EEF2K, EEFSEC, EFR3A, EGLN1, EHBP1L1, EHD1, EHD2, EHD3, EIF2A, EIF2AK2, EIF2AK3, EIF2B5, EIF3A, EIF3D, EIF3G, EIF4B, EIF4G1, EIF4G3, EIF5, EIF5B, ELAC2, ELAVL4, EME1, EML1, EML2, EML3, EML4, EMSY, ENDOD1, ENO1, EPB41, EPB41L1, EPB41L2, EPB41L3, EPB41L5, EPHB1, EPN1, EPN2, EPRS1, EPS15, EPS15L1, ERC1, ERC2, ERMN, ERMP1, ERRFI1, ESYT1, ESYT2, EVL, EXD2, EXOC1, FADD, FAF1, FAM110B, FAM131B, FAM169A, FAM171A1, FAM171A2, FAM171B, FAM219A, FAM234B, FAM53C, FAM76B, FARP1, FASN, FBXL17, FBXL20, FBXO41, FBXW5, FCHO1, FCHO2, FERMT2, FGA, FGF12, FGF13, FGFR3, FHIP1B, FIP1L1, FKBP3, FLCN, FLI1, FLNA, FLNB, FLVCR1, FMN2, FMNL1, FMNL2, FNBP1, FNBP1L, FNBP4, FOXK1, FRMD4A, FRMD4B, FRMD8, FRRS1L, FRS2, FUNDC1, G3BP1, G3BP2, GAB1, GAB2, GABARAPL2, GABBR1, GAK, GAP43, GAPDH, GAPVD1, GAREM1, GARNL3, GARRE1, GAS2, GAS2L1, GAS7, GBF1, GCLC, GFAP, GFPT1, GGA3, GGT7, GIGYF1, GIGYF2, GIT2, GJA1, GJC3, GLRX3, GLS, GLUD1, GLUL, GNG3, GNL1, GOLGA7B, GORASP2, GOT1, GPATCH8, GPCPD1, GPHN, GPI, GPKOW, GPM6A, GPN1, GPR158, GPR162, GPRIN1, GPRIN2, GPRIN3, GPSM1, GRAMD1A, GRAMD1B, GRIN2B, GRIP1, GRIP2, GRIPAP1, GRM1, GSN, GTF2F2, GTF2I, GTF3C2, GTPBP1, GYS1, H2BC21, HABP4, HACD3, HCN1, HCN2, HDAC1, HDAC2, HDAC5, HDAC9, HDGF, HDGFL2, HDLBP, HEATR5B, HECW1, HECW2, HEPACAM, HERC2, HEXIM2, HID1, HINT1, HIRIP3, HIVEP2, HK1, HMGCS1, HMOX1, HNRNPA0, HNRNPA1, HNRNPA3, HNRNPD, HNRNPH1, HNRNPU, HNRNPUL1, HNRNPUL2, HOMER3, HOPX, HP1BP3, HS1BP3, HSD17B4, HSP90AA1, HSP90AB1, HSPA4, HSPA4L, HSPBP1, HTR1B, HTR2A, HTT, HUWE1, HYCC2, IBTK, IDH1, IGF2R, IGSF11, IGSF9B, ILDR2, IMMT, IMPACT, INA, INPP5F, INSYN2A, INTS12, IP6K1, IPCEF1, IPO9, IQSEC1, IQSEC2, IQSEC3, IRF2BP1, IRF2BPL, IRGQ, IRS2, ITIH2, ITSN1, JAKMIP2, JAKMIP3, JCAD, JMY, JPH4, KANK1, KANSL3, KATNIP, KBTBD11, KCNA2, KCNA3, KCNC1, KCNH2, KCNH7, KCNJ10, KCNMA1, KCNQ2, KCNQ5, KCTD12, KCTD16, KDM3B, KHDRBS1, KHSRP, KIAA0319L, KIAA0513, KIAA0930, KIAA1143, KIAA1549, KIAA1549L, KIF13B, KIF1B, KIF1C, KIF21A, KIF21B, KIF2A, KIF7, KLC1, KLC2, KLC4, KMT2A, KRT19, KTN1, L1CAM, LANCL2, LARP1, LARP4B, LBR, LCP2, LEO1, LGALSL, LIMA1, LIMCH1, LIPE, LLGL1, LMNA, LMNB1, LMNB2, LMO7, LMOD1, LRBA, LRPAP1, LRRC47, LRRC7, LRRC71, LRRFIP2, LSM12, LSM14A, LSP1, LTO1, LUZP1, MACF1, MACROH2A1, MAD1L1, MADD, MAG, MAGI3, MAOA, MAP1A, MAP1B, MAP1S, MAP2, MAP2K2, MAP2K4, MAP2K7, MAP3K2, MAP3K9, MAP4, MAP4K2, MAP4K4, MAP6, MAP6D1, MAP7D1, MAP7D2, MAP9, MAPK3, MAPK4, MAPK8IP3, MAPKBP1, MAPRE2, MAPRE3, MAPT, MARCKS, MARCKSL1, MARK1, MARK2, MARK3, MAST1, MATR3, MAVS, MBD1, MBP, MCCC1, MCF2L, MCM2, MDC1, MDH1, MECP2, MED1, MEN1, MFAP1, MFF, MFSD6, MIA2, MIA3, MICAL1, MICAL3, MICALL1, MIEF1, MIGA2, MINDY1, MINK1, MLC1, MLF2, MOBP, MON1A, MPHOSPH8, MPP2, MPRIP, MRC2, MTA1, MTCL1, MTCL2, MTDH, MTFR1L, MTMR12, MTMR3, MTMR4, MTPN, MTSS2, MTX3, MX1, MYADM, MYBBP1A, MYEF2, MYH10, MYH11, MYH9, MYO18A, MYO5A, MYO5B, MYO9A, NAA30, NACAD, NAGK, NAP1L4, NAPA, NAV1, NAV3, NAXD, NBAS, NBEA, NCAM1, NCAM2, NCBP1, NCK1, NCKIPSD, NCOA1, NCOA2, NCOA5, NCOA7, NCOR1, NCOR2, NDEL1, NDRG1, NDRG2, NDRG3, NDRG4, NDUFA10, NDUFV3, NEBL, NECAB2, NECAP1, NECTIN2, NEDD4L, NEFH, NEFM, NEK1, NEK4, NEMF, NEO1, NES, NEXN, NF1, NFASC, NFATC1, NFIB, NFIC, NFIX, NFYA, NHERF1, NHSL3, NIBAN1, NIBAN2, NIPBL, NKD2, NLGN3, NMNAT3, NMRAL1, NMT1, NONO, NOP56, NOS1, NPAS3, NPDC1, NPEPPS, NPM1, NPRL3, NRCAM, NRG1, NSD3, NSF, NSFL1C, NSRP1, NTRK3, NUCKS1, NUDC, NUDT9, NUFIP2, NUMA1, NUP155, NUP160, NYAP2, OCIAD1, OCLN, OGA, OPLAH, OSBP, OSBP2, OSBPL10, OSBPL1A, OSBPL6, OSBPL8, OSTF1, OTUD5, OTUD7A, OTUD7B, OXR1, OXSR1, P2RY12, PABPN1, PACS1, PACS2, PACSIN1, PACSIN2, PACSIN3, PAF1, PAFAH1B2, PAFAH1B3, PAK1, PAK2, PAK4, PALLD, PALM, PAM, PANK2, PANX1, PANX2, PAPOLA, PAPOLG, PARD3B, PBXIP1, PCBP1, PCBP2, PCDH17, PCDH9, PCDHA2, PCDHAC2, PCIF1, PCLO, PCM1, PCNP, PCNX3, PCSK1N, PCYT1A, PCYT2, PDAP1, PDCD11, PDE10A, PDE1B, PDE1C, PDE4A, PDE4C, PDE4D, PDHA1, PDLIM5, PDPK1, PDS5B, PDXDC1, PDYN, PDZD8, PEA15, PEAK1, PEBP1, PEG3, PELP1, PEX10, PEX19, PEX5L, PFKL, PFKM, PGAM1, PGM1, PGM2L1, PGM3, PGM5, PGRMC1, PGRMC2, PHACTR1, PHACTR4, PHC3, PHF10, PHF14, PHF24, PHF3, PHGDH, PHKB, PHLDB1, PHYHIPL, PI4K2A, PI4KA, PI4KB, PIANP, PIK3R2, PIP4K2B, PIP4P1, PIP4P2, PIP5K1C, PITPNC1, PITPNM1, PKM, PKN1, PKP4, PLCB1, PLCB3, PLCG1, PLCH1, PLCH2, PLCL1, PLCL2, PLEC, PLEKHA3, PLEKHA6, PLEKHA7, PLEKHG3, PLEKHO1, PLEKHO2, PLLP, PLP1, PLPP6, PLPPR2, PLPPR4, PLXDC2, PLXNA3, PLXNB1, PLXND1, PML, PMM1, PNISR, PNN, POGZ, POLR2A, POLR2M, PPFIA1, PPFIA3, PPHLN1, PPIG, PPIL4, PPIP5K1, PPM1H, PPME1, PPP1CB, PPP1R12A, PPP1R14A, PPP1R2, PPP1R3E, PPP1R7, PPP1R9B, PPP2R5E, PPP3CC, PPP6R1, PPP6R3, PRAG1, PRCC, PRKAA1, PRKAA2, PRKAB1, PRKAB2, PRKACA, PRKACB, PRKAR1A, PRKAR2B, PRKCA, PRKCB, PRKCD, PRKCE, PRKCG, PRP4K, PRPF38B, PRPF40A, PRPSAP1, PRPSAP2, PRR13, PRRC2A, PRRC2C, PRRT2, PRRT3, PRUNE2, PSD, PSD2, PSD3, PSIP1, PSMA3, PSMA5, PSMC4, PSMD1, PSMD2, PSMD3, PSMF1, PTBP2, PTDSS1, PTDSS2, PTK2B, PTPN11, PTPRA, PTPRD, PTPRG, PTPRN2, PURG, PXN, PYGB, R3HDM1, R3HDM2, RAB11FIP5, RAB22A, RAB31, RAB3B, RAB3GAP1, RAB3IP, RAB5A, RABGAP1, RABGEF1, RABL6, RAC3, RAF1, RALBP1, RALGAPA1, RALGAPB, RALGPS1, RAMAC, RANBP2, RANBP3, RANGAP1, RAP1GAP, RAP1GAP2, RAPGEF1, RAPGEF2, RAPH1, RASAL3, RB1CC1, RBM10, RBM12B, RBM14, RBM15, RBM15B, RBM17, RBM26, RBMX, REEP3, RELCH, REPS1, REPS2, RER1, RETREG2, RETREG3, RFFL, RFTN2, RGS12, RGS6, RGS7BP, RIMBP2, RIMS1, RIMS2, RING1, RNF113A, RNF20, RNMT, RPH3A, RPLP1, RPRD1B, RPRD2, RPS17, RPS6KA5, RPS6KC1, RRAS2, RRBP1, RREB1, RSF1, RTN4, RUBCN, RUFY3, RUNDC3A, S1PR5, SACS, SAFB, SAMD14, SAMD4A, SAMD8, SASH1, SCAF1, SCAMP1, SCAMP3, SCAP, SCG2, SCG5, SCN2A, SCN3A, SCN3B, SCN7A, SCRIB, SDC2, SEC14L2, SEC16A, SEC22B, SEC62, SECISBP2, SEMA4D, SEPTIN2, SEPTIN4, SEPTIN5, SEPTIN6, SEPTIN7, SEPTIN9, SERAC1, SERBP1, SERINC1, SERPINB1, SERPINF2, SETD3, SF1, SF3A1, SF3B1, SGIP1, SGTA, SGTB, SH2D3C, SH3BP1, SH3BP5L, SH3D19, SH3GLB2, SHF, SHISA7, SHROOM2, SIK3, SIN3A, SIPA1, SIPA1L1, SIPA1L2, SIRAL2, SIRPA, SIRT2, SLAIN2, SLC12A2, SLC12A5, SLC12A6, SLC16A1, SLC1A2, SLC1A3, SLC1A4, SLC20A1, SLC20A2, SLC24A3, SLC25A46, SLC25A5, SLC2A1, SLC2A13, SLC32A1, SLC35G2, SLC35H1, SLC38A1, SLC38A7, SLC4A10, SLC4A3, SLC4A4, SLC5A6, SLC6A17, SLC7A10, SLC7A14, SLC8A2, SLC9A1, SLC9A8, SLIRP, SLK, SLX4, SMARCC2, SNAP91, SNIP1, SNPH, SNRK, SNTA1, SNTB1, SNTB2, SNX1, SNX11, SNX16, SNX17, SNX30, SON, SORBS1, SORBS2, SORBS3, SORCS1, SOS1, SOX6, SOX8, SPARCL1, SPATA2L, SPECC1L, SPEG, SPEN, SPHK2, SPIN1, SPIRE1, SPTAN1, SPTBN1, SPTBN2, SPTBN4, SRBD1, SRC, SRCIN1, SRGAP3, SRRM1, SRRM2, SRSF11, SRSF12, SRSF2, SRSF3, SRSF4, SRSF6, SRSF9, SSH1, SSR1, SSR3, STAM2, STARD13, STAT1, STEAP2, STIM1, STIP1, STK32C, STK33, STK39, STMN1, STMN2, STMN3, STRIP1, STRIP2, STRN, STRN3, STT3B, STUB1, STX12, STX16, STX1B, STX4, STX7, STXBP1, STXBP5, STXBP5L, SUGP1, SUGP2, SV2A, SVOP, SYAP1, SYBU, SYN1, SYN2, SYN3, SYNE1, SYNGAP1, SYNJ1, SYNJ2, SYNM, SYNPO, SYP, SYT11, SYT13, TAB3, TACC2, TAGLN3, TANC2, TAOK1, TAP2, TARS3, TBC1D10A, TBC1D10B, TBC1D15, TBC1D24, TBC1D2B, TBC1D4, TBC1D8, TBKBP1, TCEA1, TCEAL1, TCF20, TCOF1, TCP1, TCP11L1, TEPSIN, TERF2IP, TEX2, TFIP11, TGFBRAP1, TH, THOC5, THRAP3, THSD1, TIAM1, TIAM2, TIMM8A, TJP1, TJP2, TKT, TLE3, TLN2, TMEFF2, TMEM100, TMEM117, TMEM132C, TMEM163, TMEM179B, TMEM181, TMEM184B, TMEM240, TMEM51, TMEM94, TMEM9B, TMPO, TMX1, TNIK, TNR, TNRC18, TNS1, TNS2, TNS3, TOLLIP, TOM1, TOM1L2, TOMM70, TOP2B, TP53BP1, TP53I11, TPD52L1, TPI1, TPPP, TPRG1L, TRAPPC12, TRAPPC14, TRAPPC2, TRAPPC9, TRIM2, TRIM28, TRIM3, TRIM36, TRIM47, TRIM9, TRIO, TRIOBP, TRIP12, TRMT112, TRPM3, TSC2, TSHZ1, TSSC4, TTBK1, TTBK2, TTC9, TTF1, TTLL12, TTYH1, TTYH3, TUBA1B, TUBB2A, TUBB4A, TULP3, TUSC2, TXNRD3, TYRO3, U2SURP, UBA1, UBA52, UBAP2L, UBE2O, UBE4B, UBL3, UBL7, UBR4, UBXN2B, UCHL1, UCKL1, UFL1, ULK1, UNC13A, UNC79, UNC80, USO1, USP14, USP15, USP20, USP24, USP31, USP32, USP47, USP5, USP7, USP8, USP9X, VAC14, VAMP2, VAMP4, VAPA, VAPB, VAT1L, VCP, VCPIP1, VDAC1, VDAC2, VDAC3, VIM, VIPAS39, VPS13C, VPS13D, VPS26B, VPS35, VPS50, VPS51, VPS53, VRK3, WAC, WAPL, WBP1L, WDFY3, WDR11, WDR20, WDR37, WDR44, WDR7, WDR81, WDR91, WFS1, WIPF2, WNK1, WNK2, WRNIP1, WWC1, WWP2, XAF1, YAP1, YEATS2, YTHDC1, YWHAG, YWHAZ, ZBTB47, ZBTB7A, ZC3H13, ZC3H14, ZC3H18, ZC3H4, ZC3HAV1, ZC3HC1, ZDHHC5, ZEB2, ZFP82, ZFR, ZMIZ2, ZMYM4, ZMYND8, ZNF106, ZNF316, ZNF318, ZNF365, ZNF407, ZNF609, ZNF740, ZNF800, ZNG1A, ZSWIM8, ZZEF1

Column: 12864_2023_9705_MOESM4_ESM.xlsx-puberty_vs_prepuberty显著性差异分析-Unnamed_4
Caption: containing significantly up-regulated or down-regulated peptides at the onset of puberty (Fig. 4D, Table **S4**)  Supplementary Material 4
Genes (370): ABCF1, ABLIM1, ABLIM2, ABTB2, ACIN1, ACTB, ADAM22, ADCY9, ADD1, ADD3, AGAP2, AHNAK2, AKAP12, AKAP6, AKAP8L, ALDOA, ALDOC, AMPH, ANK2, ANK3, ANKS1A, ANP32A, AP3D1, APBA2, AQP4, ARAP3, ARHGAP22, ARHGAP36, ARHGAP5, ARHGEF2, ARHGEF7, ARMC10, ATAT1, ATG16L1, ATP1A3, ATP2A2, ATP2B2, ATP8A1, BASP1, BCAN, BIN1, BRSK1, BSN, C2CD2L, C2CD5, CAAP1, CACNG4, CACNG8, CAD, CADPS, CAMK2B, CAMK2D, CAMK2G, CAMKK1, CASKIN1, CCDC6, CCDC85A, CDH22, CDS2, CEP170, CEP170B, CFL1, CHAMP1, CHGA, CHGB, CLCN6, CLDN11, CLGN, CLIP2, CLMN, CLTA, CNKSR2, CNOT12, CNP, COBLL1, CPEB4, CRACD, CRACDL, CRMP1, CSNK2B, CTNNB1, CTNND2, CTPS1, CTTN, CYB561, DACT3, DBN1, DCLK1, DCLK2, DLGAP1, DLGAP4, DMXL1, DMXL2, DNAJC12, DNAJC5, DPYSL2, DPYSL3, DTNA, DVL3, EEF1D, EHD2, EHD3, EIF2B5, EIF4B, EML2, ENDOD1, ENO1, EPB41L1, EPB41L2, EPB41L3, EPN2, EPS15L1, ERC1, ERC2, FAM110B, FAM169A, FAM234B, FARP1, FBXL17, FBXO41, FNBP1L, FOXK1, G3BP2, GAP43, GAPDH, GAPVD1, GFAP, GIGYF2, GIT2, GLRX3, GLS, GLUD1, GPI, GPR162, GPRIN1, GTF2I, GTF3C2, HCN2, HDGF, HECW1, HEPACAM, HIVEP2, HMGCS1, HNRNPA1, HNRNPD, HNRNPUL2, HSPBP1, HTT, IGF2R, IMPACT, IQSEC1, IRF2BPL, IRGQ, ITIH2, JMY, KANK1, KCNA2, KCNQ2, KCTD12, KIAA1549, KIF1C, KIF21B, KMT2A, L1CAM, LARP1, LIPE, LRRFIP2, LSM14A, LUZP1, MADD, MAP1A, MAP1B, MAP1S, MAP2, MAP2K2, MAP4, MAP6D1, MAP7D1, MAP7D2, MAPK4, MAPK8IP3, MAPKBP1, MAPRE2, MAPRE3, MAPT, MARCKS, MARCKSL1, MARK3, MATR3, MECP2, MFAP1, MIA2, MIA3, MICAL3, MTDH, MTMR12, MTMR3, MTSS2, MYO5A, NACAD, NAGK, NAP1L4, NBEA, NCAM1, NCKIPSD, NCOA1, NCOA5, NCOR1, NDRG1, NDRG2, NECAP1, NEFH, NEFM, NEXN, NFIB, NMT1, NOS1, NUCKS1, NUFIP2, NUP160, OCIAD1, OSBP2, OSBPL6, OXR1, OXSR1, PACS1, PACSIN1, PACSIN3, PAK1, PAK2, PAPOLG, PARD3B, PCDH9, PCLO, PCM1, PCNP, PCYT2, PDAP1, PDE4A, PDE4D, PEBP1, PEX10, PGM1, PGRMC1, PHC3, PHLDB1, PIP4P1, PKN1, PKP4, PLEC, PLPPR2, PPIG, PRCC, PRKAB1, PRKAR1A, PRKCB, PRKCD, PRRT2, PRRT3, PRUNE2, PSD2, PSD3, PSMA3, PSMD2, PSMF1, PTDSS1, R3HDM2, RAB11FIP5, RABL6, RANBP3, RAP1GAP, RB1CC1, RBM17, RELCH, REPS1, RETREG2, RETREG3, RIMS1, RIMS2, RNMT, RPH3A, SAFB, SCN7A, SEC16A, SEC62, SECISBP2, SEPTIN4, SEPTIN5, SEPTIN6, SEPTIN7, SERBP1, SERPINB1, SGIP1, SGTB, SHISA7, SIRT2, SLC12A2, SLC12A6, SLC1A3, SLC20A2, SLC2A13, SLC32A1, SLC4A4, SLC8A2, SNAP91, SNTA1, SNTB1, SNTB2, SORBS2, SPTAN1, SPTBN1, SPTBN2, SPTBN4, SRCIN1, SRRM1, SRRM2, SRSF11, SRSF12, SSR3, STK39, STMN1, STT3B, STX1B, STXBP5, STXBP5L, SYBU, SYN1, TANC2, TARS3, TCF20, TCP1, TCP11L1, TEX2, TFIP11, TGFBRAP1, THOC5, TIAM1, TIAM2, TIMM8A, TJP1, TJP2, TLN2, TMX1, TPI1, TPPP, TPRG1L, TRIM2, TRIM36, TRMT112, TSSC4, TTBK1, U2SURP, UCHL1, USP24, USP32, USP8, VAMP2, VAT1L, VDAC1, VIM, VPS13C, VPS26B, VPS50, WAC, WNK1, WWC1, WWP2, ZC3H13, ZDHHC5, ZMYND8
